Source: Rummagene, which extracts columns of genes from supplementary tables. Genes are given as human symbols even where the study used another organism, and not in the table's order.

Genes (6): CAT CYBB IL10 NOX1 NOX4 SOD1
Column: animals-12-02444.nxml--Gene_Name
Caption: gene using the 2−ΔΔCt method. The primer sequences for each gene are reported in **Table 2**  Primer pairs used for q-PCRCATSODGPxNOX1NOX2NOX4IL-8IL-10

Paper: PMC9495185
